Source: Rummagene, which extracts columns of genes from supplementary tables. Genes are given as human symbols even where the study used another organism, and not in the table's order.

Genes (41): AAGAB, ADAMTS4, ADORA1, B4GALT3, CAMK4, CD247, CHIT1, DFFA, F11R, FCER1G, GSDMA, GSDMB, HLA-DQA1, HLA-DQA2, HLA-DQB1, HLA-DQB2, HLA-DRB5, IKZF3, IL18RAP, IL33R, IL6R, MICB, MYBPH, NDFIP1, ORMDL3, PEX14, PGAP3, PPFIA4, PPOX, PPP1R1B, SLC22A5, SLC67A2, STARD3, TAP2, TLR1, TNFSF4, TOMM40L, TSLP, USF1, WDR36, ZPBP2
Column: cti201754a.nxml--Unnamed_4
Caption: 49 likely target genes of asthma risk variants are being considered for clinical development (**Table 6**)  Drugs against likely target genes of asthma risk variants considered for clinical developmentADORA1IKZF3IL1RL1IL6RTSLP

Genes (5): ADORA1, IKZF3, IL33R, IL6R, TSLP
Column: cti201754a.nxml--Gene

Paper: PMC5750453
